Source: Rummagene, which extracts columns of genes from supplementary tables. Genes are given as human symbols even where the study used another organism, and not in the table's order.

Genes (6): CYBA, GAPDH, GCLM, NCF1, NOS3, SOD2
Column: pathophysiology-32-00049.nxml-Table_1-Antibody

Paper: PMC12551120
